Source: Rummagene, which extracts columns of genes from supplementary tables. Genes are given as human symbols even where the study used another organism, and not in the table's order.

Genes (1192): ABCA13, ABCA3, ABCB1, ABCC5, ABRACL, ACKR3, ACSL4, ACSL5, ACTG1, ACTL6A, ACTR3, ADAM17, ADAM23, ADAMTS1, ADGB, ADGRF5, ADH7, ADM, AEBP2, AFDN, AGR2, AGR3, AGRN, AIF1, AK1, AK7, AK9, AKAP14, AKAP9, AKR1B10, AKR1C1, AKR1C2, AKR1C3, ALDH1A1, ALDH3A1, ALDH3B1, ALDOA, ALOX15, ALOX5AP, ANKH, ANKLE2, ANKRD36C, ANKRD66, ANKUB1, ANLN, ANXA1, ANXA11, ANXA2, AOPEP, AP2M1, APOC1, APOD, APOE, AQP1, AQP11, AQP3, AQP4, AQP5, AREG, ARHGAP18, ARHGDIB, ARHGEF6, ARL3, ARL6IP1, ARMC3, ARPC1B, ASPM, ATAD2, ATF3, ATF7IP2, ATP11A, ATP1B1, ATP1B3, ATP5F1A, ATP5F1D, ATP5F1E, ATP5IF1, ATP5MC2, ATP5MC3, ATP5ME, ATP5MF, ATP5MG, ATP5MJ, ATP5MK, ATP5PD, ATP5PF, ATP5PO, ATP6V0E1, ATRX, AZGP1, AZIN1, B2M, B9D1, BASP1, BBOF1, BCAT1, BEX2, BEX3, BEX4, BIRC3, BIRC5, BMP2, BPIFB1, BRD2, BST2, BTG1, C11orf16, C11orf96, C11orf97, C12orf57, C12orf75, C1QA, C1QB, C1QC, C1R, C1S, C1orf116, C1orf56, C1orf87, C20orf96, C21orf58, C22orf15, C2CD4B, C4BPA, C5, C6, C6orf118, C7orf57, CA2, CABCOCO1, CALD1, CALM1, CALM2, CALML3, CAND1, CAPG, CAPN1, CAPS, CAPSL, CARHSP1, CATSPERD, CBR1, CBR3, CBX6, CC2D2A, CCDC146, CCDC17, CCDC170, CCDC181, CCDC191, CCDC30, CCDC39, CCDC50, CCDC74A, CCDC74B, CCDC78, CCL18, CCL19, CCL2, CCL20, CCL5, CCN1, CCN2, CCNB1, CCNB2, CCND2, CCNI, CCNL1, CCNO, CCPG1, CCT2, CCT5, CD164L2, CD24, CD36, CD37, CD52, CD55, CD59, CD69, CD74, CD81, CD9, CDC42SE1, CDCA7, CDHR3, CDHR4, CDK1, CDK4, CDKN2A, CDKN3, CDS1, CDV3, CEACAM5, CEACAM6, CEBPB, CEBPD, CENPE, CENPF, CENPM, CENPU, CEP126, CES1, CETN2, CFAP100, CFAP107, CFAP126, CFAP144, CFAP157, CFAP184, CFAP20, CFAP210, CFAP221, CFAP251, CFAP263, CFAP276, CFAP298, CFAP299, CFAP300, CFAP36, CFAP43, CFAP44, CFAP45, CFAP46, CFAP52, CFAP53, CFAP54, CFAP57, CFAP70, CFAP73, CFAP90, CFAP91, CFAP95, CFAP96, CFL1, CHCHD6, CHD4, CHI3L1, CHMP2A, CHST9, CIB1, CIBAR2, CIMAP1B, CIMAP3, CIMIP1, CIMIP2B, CKB, CKLF, CKS1B, CKS2, CLCA2, CLDN1, CLDN18, CLDN2, CLDN3, CLDN4, CLDND1, CLEC2B, CLEC7A, CLIC6, CLMN, CLPTM1L, CLSPN, CLU, CMAS, CNOT2, CNTRL, COA6, COL1A1, COL27A1, COL6A2, COPRS, COPS7A, COQ4, COX6B1, CP, CPA3, CPM, CRABP2, CRACDL, CREG1, CRIP1, CRTAC1, CRYAB, CRYM, CSF3R, CSPP1, CST6, CSTA, CTDSP2, CTHRC1, CTSA, CTSB, CTSC, CTSD, CTSE, CTSG, CTSH, CTSS, CTXN1, CXCL1, CXCL11, CXCL12, CXCL13, CXCL14, CXCL2, CXCL6, CXCL8, CYB5A, CYP1B1, CYP2F1, CYP4B1, CYP4F3, CYSTM1, DAB2, DALRD3, DAPL1, DAW1, DBI, DCDC2B, DCN, DDIT3, DDIT4, DDX3Y, DEGS2, DEK, DHRSX, DHX36, DIPK2A, DMBT1, DMKN, DNAAF1, DNAAF11, DNAAF3, DNAAF4, DNAAF6, DNAH10, DNAH11, DNAH12, DNAH3, DNAH5, DNAH6, DNAH7, DNAH9, DNAI1, DNAI2, DNAI3, DNAI4, DNAI7, DNAJA1, DNAJA4, DNAJB1, DNAJB13, DNAL1, DNALI1, DNPH1, DNTTIP1, DPCD, DPY30, DPYSL3, DRC1, DRC10, DRC11, DRC12, DRC2, DRC3, DRC8, DRC9, DSC2, DSC3, DSG3, DSP, DST, DTHD1, DTYMK, DUSP1, DUSP2, DUT, DYDC2, DYNC2H1, DYNC2I1, DYNC2I2, DYNC2LI1, DYNLL1, DYNLRB2, DYNLT1, DYNLT2B, DYNLT3, DYNLT4, DYNLT5, DZIP1L, DZIP3, ECRG4, EFCAB10, EFHB, EFHC1, EGR1, EIF1AY, EIF4A1, EIF4A2, ELAPOR1, ELF3, ELK3, ELOB, EMP3, ENAH, ENDOG, ENKUR, ENO1, EPCAM, ERGIC2, ERICH3, ETFB, ETNK1, ETS2, EZR, F3, FABP4, FABP5, FABP6, FABP7, FAM111B, FAM133B, FAM13A, FAM162A, FAM174A, FAM216B, FAM227A, FAM229B, FAM53C, FAM81B, FANK1, FBXO32, FCER1G, FDCSP, FGL2, FHAD1, FKBP1A, FKBP4, FLNA, FMO2, FN1, FNTA, FOLR1, FOS, FOSB, FOXJ1, FTH1, FTL, FTO, FUNDC2, FXR1, FXYD3, G6PD, GADD45A, GAPDH, GAS6, GATA2, GCLC, GCLM, GET1, GGTLC1, GJA1, GJB6, GJD3, GNS, GOLGA8A, GOLM1, GON7, GPC1, GPNMB, GPR162, GPRC5A, GPX2, GSTA1, GSTA2, GSTM3, GSTP1, GTF2I, H1-2, H2AJ, H2AZ1, H2AZ2, H3-3A, HACD4, HAGHL, HBA1, HBA2, HBG2, HCST, HDC, HHIP, HIPK1, HLA-A, HLA-B, HLA-C, HLA-DQA1, HLA-DRB5, HLA-E, HLA-F, HMCN1, HMGA1, HMGB1, HMGB2, HMGB3, HMGN1, HMGN2, HMGN3, HMMR, HNRNPF, HNRNPH1, HOATZ, HOPX, HP, HPGD, HPGDS, HS3ST1, HSBP1, HSD17B11, HSP90AA1, HSP90B1, HSPA1A, HSPA5, HSPA6, HSPBP1, HSPD1, HSPE1, HSPH1, HYDIN, ICAM1, ICAM4, IDS, IER2, IER3, IFI27, IFI6, IFNGR2, IFT22, IFT25, IFT27, IFT38, IFT43, IFT54, IFT57, IFT88, IFTAP, IGF2, IGFBP2, IGFBP3, IGFBP5, IGFBP6, IGFBP7, IK, IL32, IL33, IL33R, ING4, IQCK, IQUB, IRF1, ITGA2, ITGA6, ITGAV, ITGB6, ITGB8, ITPR2, JCHAIN, JPT1, JUN, JUNB, JUND, JUP, KAT6A, KCNRG, KCTD12, KDM6B, KIF21A, KIF9, KIT, KLB, KLF2, KLF4, KLF6, KLK10, KLK11, KPNA2, KRAS, KREMEN2, KRT10, KRT13, KRT15, KRT16, KRT17, KRT18, KRT19, KRT5, KRT6A, KRT6B, KRT7, KRT8, LAMB3, LAMC2, LAMP3, LAPTM4B, LAPTM5, LBH, LCA5, LCN2, LCP1, LDHA, LDHB, LDLR, LDLRAD1, LGALS1, LGALS12, LGALS3BP, LIAT1, LIMA1, LKAAEAR1, LMNA, LMO3, LMO4, LPCAT1, LRIG3, LRP1, LRRC10B, LRRC23, LRRC34, LRRC46, LRRC75A, LRRIQ1, LRRK2, LRTOMT, LRWD1, LSM7, LTBP1, LTBR, LTC4S, LTF, LXN, LY6E, LYPD3, LYZ, MACROD2, MAD2L1, MAF, MAFF, MAGEA4, MAGED2, MALL, MAP1A, MAP1B, MAP3K19, MAP6, MAP9, MAPK15, MARCKS, MARCKSL1, MCL1, MCRIP1, MDH1B, MDK, MDM2, METRN, METTL26, MGP, MGST1, MIF, MKI67, MLF1, MLF2, MMP7, MNS1, MOK, MORN2, MORN5, MRC1, MRPL3, MRPL36, MRPL47, MRPL51, MRPS31, MRPS35, MS4A15, MS4A2, MS4A8, MSLN, MSMB, MSN, MT-ATP8, MT1X, MT2A, MUC15, MUC16, MUC21, MUC4, MUC5AC, MUC5B, MXRA8, MYO1B, MZB1, MZT2A, MZT2B, NAA50, NACA, NAMPT, NAP1L1, NASP, NBDY, NCBP2AS2, NCOA7, NDRG1, NDUFB4, NDUFB5, NDUFS6, NEB, NECTIN1, NEDD9, NEK10, NEK11, NEK5, NELFE, NFE2L2, NFKBIA, NFKBIZ, NHERF1, NHERF2, NHS, NIBAN1, NKD1, NME5, NNMT, NOP2, NOP53, NPHP1, NPPC, NPW, NQO1, NR4A1, NR4A2, NRGN, NTRK2, NTS, NUAK1, NUCB2, NUCKS1, NUDC, NUDT4, NUPR1, NUSAP1, NWD1, OCIAD2, ODAD1, ODAD2, ODAD4, ODF2L, OMG, ORMDL2, OS9, OSBPL6, OSCP1, OSGIN1, OTULIN, P4HTM, PACRG, PALLD, PALMD, PCLAF, PCM1, PCNA, PCP4, PCSK1N, PDCD10, PDCD6, PDLIM3, PDLIM4, PEBP4, PERP, PFDN2, PFN2, PGC, PGD, PGK1, PHGDH, PHLDA2, PHLDA3, PIERCE1, PIH1D2, PIP, PITX1, PKIG, PKM, PKP1, PLA2G1B, PLAAT4, PLAC8, PLAT, PLAU, PLCXD1, PLEC, PLEKHA5, PLEKHS1, PLIN2, PLK2, PLK3, PLLP, PLP2, PLPP2, PLTP, PMAIP1, POLR2I, POLR2J3, PPARGC1A, PPIA, PPIL6, PPP1CB, PPP1R14B, PPP1R42, PRC1, PRDX1, PRDX4, PRDX5, PRKDC, PROM1, PRR15, PRR29, PRRC2C, PRRX1, PRSS23, PSENEN, PSMA2, PSMD7, PTGES3, PTGR1, PTMA, PTMS, PTP4A1, PTPRF, PTPRS, PTTG1, QPCT, QPRT, RAB10, RAB13, RAB21, RAB34, RAB36, RAB5IF, RAB6B, RABL2B, RAC1, RAC2, RACK1, RAMP1, RAN, RANBP1, RAP1B, RAP2B, RARRES1, RASSF3, RBP1, RCAN3, RCN1, REX1BD, RFX2, RFX3, RGCC, RGS1, RGS10, RGS13, RGS2, RGS22, RHAG, RHEB, RHEX, RHOB, RHOBTB3, RIBC1, RIIAD1, RIPOR2, RIT1, RNASE1, RNASET2, RND1, RND3, RNF168, RNF213, RNF7, ROBO1, ROPN1L, RP1, RPA3, RPGR, RPL13A, RPL17, RPL18A, RPL22L1, RPL23A, RPL24, RPL26, RPL30, RPL31, RPL32, RPL35, RPL35A, RPL36, RPL36A, RPL37, RPL39, RPL41, RPL6, RPL7, RPL8, RPLP0, RPLP1, RPS10, RPS15, RPS17, RPS19, RPS21, RPS24, RPS27A, RPS28, RPS4Y1, RPS7, RRAD, RRM2, RSPH1, RSPH3, RSPH4A, RSPH9, RUVBL1, RUVBL2, S100A10, S100A11, S100A13, S100A16, S100A2, S100A4, S100A6, S100A8, S100A9, S100P, SAA1, SAA2, SAMHD1, SAMSN1, SANBR, SARAF, SAT1, SAXO2, SAXO4, SCD, SCGB1A1, SCGB2A1, SCGB3A1, SCGB3A2, SDC1, SDHA, SDR16C5, SEC61G, SELENOH, SELENOM, SELENOP, SELENOT, SELENOW, SEM1, SERINC2, SERPINA1, SERPINB13, SERPINB5, SERPINB6, SERPIND1, SERPINF1, SERPINH1, SET, SF3B6, SFN, SFTPA1, SFTPA2, SFTPB, SFTPC, SFTPD, SH3BGRL3, SH3BP5, SIVA1, SIX1, SLC16A7, SLC18A2, SLC1A7, SLC22A31, SLC22A4, SLC25A3, SLC25A6, SLC2A1, SLC2A11, SLC2A3, SLC35E3, SLC39A8, SLC44A4, SLC5A3, SLC7A11, SLPI, SMC4, SMIM19, SMIM22, SMS, SMURF2, SNCG, SNRPB, SNRPF, SNRPG, SNTN, SOCS2, SOD1, SOD2, SOX18, SOX2, SOX21, SOX4, SPA17, SPACA9, SPAG1, SPAG16, SPAG17, SPAG6, SPAG8, SPARC, SPARCL1, SPATA17, SPATA18, SPATA33, SPATA6, SPEF1, SPEF2, SPINK1, SPINK5, SPIRE1, SPMIP6, SPP1, SQSTM1, SRD5A3, SRGN, SRI, SRSF9, SSBP4, SSPN, STK33, STMN1, STMND1, STMP1, STOM, STOML3, SUB1, SUMO2, SUSD2, SYNE1, SYNPO2, SYT8, TACSTD2, TAGLN2, TALDO1, TAPBPL, TAX1BP1, TCEAL8, TCEAL9, TCHH, TCIM, TCTN1, TEKT1, TEKT2, TESC, TEX9, TFF3, TFG, TFPI, TFRC, TGM2, TIMP1, TIMP2, TIPE1, TK1, TM4SF1, TM4SF4, TM7SF3, TMBIM4, TMC5, TMEM106C, TMEM107, TMEM163, TMEM176A, TMEM176B, TMEM190, TMEM231, TMEM232, TMEM238, TMEM45A, TMEM67, TMEM98, TMSB10, TMSB4X, TMT1A, TNFAIP2, TNFRSF12A, TNFRSF1A, TNFSF10, TNNC2, TOGARAM2, TOP2A, TP63, TPD52L1, TPI1, TPM1, TPPP3, TPSAB1, TPSB2, TPX2, TRIM2, TRIP13, TRIR, TSC22D3, TSFM, TSGA10, TSPAN1, TSPAN11, TSPAN19, TSPAN31, TSPAN8, TTC29, TTI2, TTLL10, TTR, TUBA1A, TUBA1B, TUBA1C, TUBA4B, TUBB, TUBB4B, TUSC3, TXN, TXNDC17, TXNRD1, TYMP, TYMS, TYROBP, UBA52, UBAC1, UBB, UBD, UBE2C, UBE2M, UBE2S, UBE2T, UBXN10, UBXN11, UCHL1, UCP2, UFC1, UNC93B1, UTS2B, VAMP5, VAMP8, VCAM1, VDAC2, VIM, VMO1, VMP1, VSTM2L, VWA3B, VWA5A, WASF2, WDR11, WDR38, WDR54, WFDC2, WFDC3, WIF1, WSB1, XBP1, XPOT, YBX1, YBX3, YWHAQ, ZBBX, ZDHHC1, ZDHHC3, ZEB2, ZFP36, ZFP36L1, ZFP36L2, ZMYND10, ZWINT
Column: MI-2026-9934067-s004.xlsx-Table_S3-Unnamed_0

Genes (1175): ABCA13, ABCA3, ABCC5, ABRACL, ACKR3, ACSL4, ACSL5, ACTG1, ACTL6A, ACTR3, ADAM17, ADAM23, ADAMTS1, ADGB, ADGRF5, ADH7, ADM, AEBP2, AFDN, AGR2, AGR3, AGRN, AIF1, AK1, AK7, AK9, AKAP14, AKAP9, AKR1B10, AKR1C1, AKR1C2, AKR1C3, ALDH1A1, ALDH3A1, ALDH3B1, ALDOA, ALOX15, ALOX5AP, ANKH, ANKLE2, ANKRD36C, ANKRD66, ANKUB1, ANLN, ANXA1, ANXA2, AOPEP, AP2M1, APOC1, APOD, APOE, AQP1, AQP3, AQP4, AQP5, AREG, ARHGAP18, ARHGDIB, ARHGEF6, ARL3, ARL6IP1, ARMC3, ARPC1B, ASPM, ATAD2, ATF3, ATF7IP2, ATP11A, ATP1B1, ATP1B3, ATP5F1A, ATP5F1D, ATP5F1E, ATP5IF1, ATP5MC2, ATP5MC3, ATP5ME, ATP5MF, ATP5MG, ATP5MJ, ATP5MK, ATP5PD, ATP5PF, ATP5PO, ATP6V0E1, ATRX, AZGP1, AZIN1, B2M, B9D1, BASP1, BBOF1, BCAT1, BEX2, BEX3, BEX4, BIRC3, BIRC5, BMP2, BPIFB1, BRD2, BST2, BTG1, C11orf16, C11orf96, C11orf97, C12orf57, C12orf75, C1QA, C1QB, C1QC, C1R, C1S, C1orf116, C1orf56, C1orf87, C20orf96, C21orf58, C22orf15, C2CD4B, C4BPA, C5, C6, C6orf118, C7orf57, CA2, CABCOCO1, CALD1, CALM1, CALM2, CALML3, CAND1, CAPG, CAPN1, CAPS, CAPSL, CARHSP1, CATSPERD, CBR1, CBR3, CBX6, CC2D2A, CCDC146, CCDC17, CCDC170, CCDC181, CCDC191, CCDC30, CCDC39, CCDC50, CCDC74A, CCDC74B, CCDC78, CCL18, CCL19, CCL2, CCL20, CCL5, CCN1, CCN2, CCNB1, CCNB2, CCND2, CCNI, CCNL1, CCNO, CCPG1, CCT2, CCT5, CD164L2, CD24, CD36, CD37, CD52, CD55, CD59, CD69, CD74, CD81, CD9, CDC42SE1, CDCA7, CDHR3, CDHR4, CDK1, CDK4, CDKN2A, CDKN3, CDS1, CDV3, CEACAM5, CEACAM6, CEBPB, CEBPD, CENPE, CENPF, CENPM, CENPU, CEP126, CES1, CETN2, CFAP100, CFAP107, CFAP126, CFAP144, CFAP157, CFAP184, CFAP20, CFAP210, CFAP221, CFAP251, CFAP263, CFAP276, CFAP298, CFAP299, CFAP300, CFAP36, CFAP43, CFAP44, CFAP45, CFAP46, CFAP52, CFAP53, CFAP54, CFAP57, CFAP70, CFAP73, CFAP90, CFAP91, CFAP95, CFAP96, CFL1, CHCHD6, CHD4, CHI3L1, CHMP2A, CHST9, CIB1, CIBAR2, CIMAP1B, CIMAP3, CIMIP1, CIMIP2B, CKB, CKLF, CKS1B, CKS2, CLCA2, CLDN1, CLDN18, CLDN2, CLDN3, CLDN4, CLDND1, CLEC2B, CLEC7A, CLIC6, CLMN, CLPTM1L, CLSPN, CLU, CMAS, CNOT2, CNTRL, COA6, COL1A1, COL27A1, COL6A2, COPRS, COPS7A, COQ4, COX6B1, CP, CPA3, CPM, CRABP2, CRACDL, CREG1, CRIP1, CRTAC1, CRYAB, CRYM, CSF3R, CSPP1, CST6, CSTA, CTDSP2, CTHRC1, CTSA, CTSB, CTSC, CTSD, CTSE, CTSG, CTSH, CTSS, CTXN1, CXCL1, CXCL13, CXCL14, CXCL2, CXCL6, CXCL8, CYB5A, CYP1B1, CYP2F1, CYP4B1, CYP4F3, CYSTM1, DAB2, DALRD3, DAPL1, DAW1, DBI, DCDC2B, DCN, DDIT3, DDIT4, DDX3Y, DEGS2, DEK, DHRSX, DHX36, DIPK2A, DMBT1, DMKN, DNAAF1, DNAAF11, DNAAF3, DNAAF4, DNAAF6, DNAH10, DNAH11, DNAH12, DNAH3, DNAH5, DNAH6, DNAH7, DNAH9, DNAI1, DNAI2, DNAI3, DNAI4, DNAI7, DNAJA1, DNAJA4, DNAJB1, DNAJB13, DNAL1, DNALI1, DNPH1, DNTTIP1, DPCD, DPY30, DPYSL3, DRC1, DRC10, DRC11, DRC12, DRC2, DRC3, DRC8, DRC9, DSC2, DSC3, DSG3, DSP, DST, DTHD1, DTYMK, DUSP1, DUSP2, DUT, DYDC2, DYNC2H1, DYNC2I1, DYNC2I2, DYNC2LI1, DYNLL1, DYNLRB2, DYNLT1, DYNLT2B, DYNLT3, DYNLT4, DYNLT5, DZIP1L, DZIP3, ECRG4, EFCAB10, EFHB, EFHC1, EGR1, EIF1AY, EIF4A1, EIF4A2, ELAPOR1, ELF3, ELK3, ELOB, EMP3, ENAH, ENDOG, ENKUR, ENO1, EPCAM, ERGIC2, ERICH3, ETFB, ETNK1, ETS2, EZR, F3, FABP4, FABP5, FABP6, FABP7, FAM111B, FAM133B, FAM13A, FAM162A, FAM174A, FAM216B, FAM227A, FAM229B, FAM53C, FAM81B, FANK1, FBXO32, FCER1G, FDCSP, FGL2, FHAD1, FKBP1A, FKBP4, FLNA, FMO2, FN1, FNTA, FOLR1, FOS, FOSB, FOXJ1, FTH1, FTL, FTO, FUNDC2, FXR1, FXYD3, G6PD, GADD45A, GAPDH, GAS6, GATA2, GCLC, GCLM, GET1, GGTLC1, GJA1, GJB6, GNS, GOLGA8A, GOLM1, GON7, GPC1, GPNMB, GPR162, GPRC5A, GPX2, GSTA1, GSTA2, GSTM3, GSTP1, GTF2I, H1-2, H2AJ, H2AZ1, H2AZ2, H3-3A, HACD4, HAGHL, HBA1, HBA2, HBG2, HCST, HDC, HHIP, HIPK1, HLA-A, HLA-B, HLA-C, HLA-DQA1, HLA-DRB5, HLA-E, HLA-F, HMCN1, HMGA1, HMGB1, HMGB2, HMGB3, HMGN1, HMGN2, HMGN3, HMMR, HNRNPF, HNRNPH1, HOATZ, HOPX, HP, HPGD, HPGDS, HS3ST1, HSBP1, HSD17B11, HSP90AA1, HSP90B1, HSPA1A, HSPA5, HSPA6, HSPBP1, HSPD1, HSPE1, HSPH1, HYDIN, ICAM1, IDS, IER2, IER3, IFI27, IFI6, IFNGR2, IFT22, IFT25, IFT27, IFT38, IFT43, IFT54, IFT57, IFT88, IFTAP, IGF2, IGFBP2, IGFBP3, IGFBP5, IGFBP6, IGFBP7, IK, IL32, IL33, IL33R, ING4, IQCK, IQUB, IRF1, ITGA2, ITGA6, ITGAV, ITGB6, ITGB8, ITPR2, JCHAIN, JPT1, JUN, JUNB, JUND, JUP, KAT6A, KCNRG, KCTD12, KDM6B, KIF21A, KIF9, KIT, KLB, KLF2, KLF4, KLF6, KLK10, KLK11, KPNA2, KRAS, KREMEN2, KRT10, KRT13, KRT15, KRT16, KRT17, KRT18, KRT19, KRT5, KRT6A, KRT6B, KRT7, KRT8, LAMB3, LAMC2, LAMP3, LAPTM4B, LAPTM5, LBH, LCA5, LCN2, LCP1, LDHA, LDHB, LDLR, LDLRAD1, LGALS1, LGALS3BP, LIAT1, LIMA1, LKAAEAR1, LMNA, LMO3, LMO4, LPCAT1, LRIG3, LRRC10B, LRRC23, LRRC34, LRRC46, LRRC75A, LRRIQ1, LRRK2, LRTOMT, LRWD1, LSM7, LTBP1, LTBR, LTC4S, LTF, LXN, LY6E, LYPD3, LYZ, MACROD2, MAD2L1, MAF, MAFF, MAGEA4, MAGED2, MALL, MAP1A, MAP1B, MAP3K19, MAP6, MAP9, MAPK15, MARCKS, MARCKSL1, MCL1, MCRIP1, MDH1B, MDK, MDM2, METRN, METTL26, MGP, MGST1, MIF, MKI67, MLF1, MLF2, MMP7, MNS1, MOK, MORN2, MORN5, MRC1, MRPL3, MRPL36, MRPL47, MRPL51, MRPS31, MRPS35, MS4A15, MS4A2, MS4A8, MSLN, MSMB, MSN, MT-ATP8, MT1X, MT2A, MUC15, MUC16, MUC21, MUC4, MUC5AC, MUC5B, MXRA8, MYO1B, MZB1, MZT2A, MZT2B, NAA50, NACA, NAMPT, NAP1L1, NASP, NBDY, NCBP2AS2, NCOA7, NDRG1, NDUFB4, NDUFB5, NDUFS6, NEB, NECTIN1, NEDD9, NEK10, NEK11, NEK5, NELFE, NFE2L2, NFKBIA, NFKBIZ, NHERF1, NHERF2, NHS, NIBAN1, NKD1, NME5, NNMT, NOP2, NOP53, NPHP1, NPPC, NPW, NQO1, NR4A1, NR4A2, NRGN, NTRK2, NTS, NUAK1, NUCB2, NUCKS1, NUDC, NUDT4, NUPR1, NUSAP1, NWD1, OCIAD2, ODAD1, ODAD2, ODAD4, ODF2L, OMG, ORMDL2, OS9, OSBPL6, OSCP1, OSGIN1, OTULIN, P4HTM, PACRG, PALLD, PALMD, PCLAF, PCM1, PCNA, PCP4, PCSK1N, PDCD10, PDCD6, PDLIM3, PDLIM4, PEBP4, PERP, PFDN2, PFN2, PGC, PGD, PGK1, PHGDH, PHLDA2, PHLDA3, PIERCE1, PIH1D2, PIP, PITX1, PKIG, PKM, PKP1, PLA2G1B, PLAAT4, PLAC8, PLAT, PLAU, PLCXD1, PLEC, PLEKHA5, PLEKHS1, PLIN2, PLK2, PLK3, PLP2, PLPP2, PLTP, PMAIP1, POLR2I, POLR2J3, PPIA, PPIL6, PPP1CB, PPP1R14B, PPP1R42, PRC1, PRDX1, PRDX4, PRDX5, PRKDC, PROM1, PRR15, PRR29, PRRC2C, PRRX1, PRSS23, PSENEN, PSMA2, PSMD7, PTGES3, PTGR1, PTMA, PTMS, PTP4A1, PTPRF, PTPRS, PTTG1, QPCT, QPRT, RAB10, RAB13, RAB21, RAB34, RAB36, RAB5IF, RAB6B, RABL2B, RAC1, RAC2, RACK1, RAMP1, RAN, RANBP1, RAP1B, RAP2B, RARRES1, RASSF3, RBP1, RCAN3, RCN1, REX1BD, RFX2, RFX3, RGCC, RGS1, RGS10, RGS13, RGS2, RGS22, RHEB, RHEX, RHOB, RHOBTB3, RIBC1, RIIAD1, RIPOR2, RIT1, RNASE1, RNASET2, RND1, RND3, RNF168, RNF213, RNF7, ROBO1, ROPN1L, RP1, RPA3, RPGR, RPL13A, RPL17, RPL18A, RPL22L1, RPL23A, RPL24, RPL26, RPL30, RPL31, RPL32, RPL35, RPL35A, RPL36, RPL36A, RPL37, RPL39, RPL41, RPL6, RPL7, RPL8, RPLP0, RPLP1, RPS10, RPS15, RPS17, RPS19, RPS21, RPS24, RPS27A, RPS28, RPS4Y1, RPS7, RRAD, RRM2, RSPH1, RSPH3, RSPH4A, RSPH9, RUVBL1, RUVBL2, S100A10, S100A11, S100A13, S100A16, S100A2, S100A4, S100A6, S100A8, S100A9, S100P, SAA1, SAA2, SAMHD1, SAMSN1, SANBR, SARAF, SAT1, SAXO2, SAXO4, SCD, SCGB1A1, SCGB2A1, SCGB3A1, SCGB3A2, SDC1, SDHA, SDR16C5, SEC61G, SELENOH, SELENOM, SELENOP, SELENOT, SELENOW, SEM1, SERINC2, SERPINA1, SERPINB13, SERPINB5, SERPINB6, SERPIND1, SERPINF1, SERPINH1, SET, SF3B6, SFN, SFTPA1, SFTPA2, SFTPB, SFTPC, SFTPD, SH3BGRL3, SH3BP5, SIVA1, SIX1, SLC16A7, SLC18A2, SLC1A7, SLC22A31, SLC22A4, SLC25A3, SLC25A6, SLC2A1, SLC2A3, SLC35E3, SLC39A8, SLC44A4, SLC5A3, SLC7A11, SLPI, SMC4, SMIM19, SMIM22, SMS, SMURF2, SNCG, SNRPB, SNRPF, SNRPG, SNTN, SOCS2, SOD1, SOD2, SOX18, SOX2, SOX4, SPA17, SPACA9, SPAG1, SPAG16, SPAG17, SPAG6, SPAG8, SPARC, SPARCL1, SPATA17, SPATA18, SPATA33, SPATA6, SPEF1, SPEF2, SPINK1, SPINK5, SPIRE1, SPMIP6, SPP1, SQSTM1, SRD5A3, SRGN, SRI, SRSF9, SSBP4, SSPN, STK33, STMN1, STMND1, STMP1, STOM, STOML3, SUB1, SUMO2, SUSD2, SYNE1, SYNPO2, SYT8, TACSTD2, TAGLN2, TALDO1, TAPBPL, TAX1BP1, TCEAL8, TCEAL9, TCHH, TCIM, TCTN1, TEKT1, TEKT2, TESC, TEX9, TFF3, TFG, TFPI, TFRC, TGM2, TIMP1, TIMP2, TIPE1, TK1, TM4SF1, TM4SF4, TM7SF3, TMBIM4, TMC5, TMEM106C, TMEM107, TMEM163, TMEM176A, TMEM176B, TMEM190, TMEM231, TMEM232, TMEM238, TMEM45A, TMEM67, TMEM98, TMSB10, TMSB4X, TMT1A, TNFAIP2, TNFRSF12A, TNFRSF1A, TNFSF10, TNNC2, TOGARAM2, TOP2A, TP63, TPD52L1, TPI1, TPM1, TPPP3, TPSAB1, TPSB2, TPX2, TRIM2, TRIP13, TRIR, TSC22D3, TSFM, TSGA10, TSPAN1, TSPAN19, TSPAN31, TSPAN8, TTC29, TTLL10, TTR, TUBA1A, TUBA1B, TUBA1C, TUBA4B, TUBB, TUBB4B, TUSC3, TXN, TXNDC17, TXNRD1, TYMP, TYMS, TYROBP, UBA52, UBAC1, UBB, UBD, UBE2C, UBE2M, UBE2S, UBE2T, UBXN10, UBXN11, UCHL1, UCP2, UFC1, UNC93B1, UTS2B, VAMP5, VAMP8, VCAM1, VDAC2, VIM, VMO1, VMP1, VSTM2L, VWA3B, VWA5A, WASF2, WDR38, WDR54, WFDC2, WFDC3, WIF1, WSB1, XBP1, XPOT, YBX1, YBX3, YWHAQ, ZBBX, ZDHHC1, ZDHHC3, ZEB2, ZFP36, ZFP36L1, ZFP36L2, ZMYND10, ZWINT
Column: MI-2026-9934067-s004.xlsx-Table_S3-gene

Paper: PMC12907464
